Paper: PMC5630172
Source: Rummagene, which extracts columns of genes from supplementary tables. Genes are given as human symbols even where the study used another organism, and not in the table's order.

Column: main.nxml--Gene; mmc1.docx-0-1
Caption: then meta-analyzed. SNPs that achieved P < .05 in the meta-analysis are shown in **Table 2**  Meta-analysis of RANN and ROSMAP cohortsβGABRA4GRIN2BSLC6A11CDKL3NR3C1EPHA1ADRA1ANTRK2CH25HMAPTGALR1GABRB1RP1L1DRD4CHRNA5SLC6A2GRIK1CREB1LPCAT1SLC18A1TPH2GABRB3CRHR1
Genes (23): ADRA1A, CDKL3, CH25H, CHRNA5, CREB1, CRHR1, DRD4, EPHA1, GABRA4, GABRB1, GABRB3, GALR1, GRIK1, GRIN2B, LPCAT1, MAPT, NR3C1, NTRK2, RP1L1, SLC18A1, SLC6A11, SLC6A2, TPH2
